Paper: PMC8573832
Gene lists read by software from the paper's tables and supplementary files (Rummagene). Names were converted to human gene symbols, whatever the organism studied; row order is not kept.

Column: fmolb-08-699613.nxml--Gene
Caption: able to bind a plethora of mRNAs that have special roles in neuronal plasticity (**Table 2**)  FMRP mRNAs interactorsFMR1APPMMP9MAP1BCAMK2ADLG4KCNC1KCND2ARCEEF2SAPAP4BC1GBRBMBPSOD 1RGS5RAC1RhoAARHGEF12SPENNR3C1CTNNB1PCLOAPCALDOAAP2B1FUSVDAC1HNRNP A2B1PKP4NLGN2DAG1PCDH10PLP1PTPN5OPHN1PPP2CAC1QA2ASemaphorin 3FMyf5aADAR2IMP1TRF-2SIRT1Shank1STUB1GRK4KCNT1
Genes (37): ADARB1, ALDOA, AP2B1, APC, APP, ARC, ARHGEF12, CAMK2A, CTNNB1, DAG1, DLG4, DLGAP4, EEF2, FMR1, FUS, GRK4, KCNC1, KCND2, KCNT1, MAP1B, MBP, MMP9, NLGN2, NR3C1, OPHN1, PCDH10, PCLO, PKP4, PLP1, PPP2CA, PTPN5, RAC1, RGS5, SIRT1, SPEN, STUB1, VDAC1
